Paper: PMC12795614
Gene lists read by software from the paper's tables and supplementary files (Rummagene). Names were converted to human gene symbols, whatever the organism studied; row order is not kept.

Column: ECE3-16-e72888.nxml-TABLE_1-Site
Genes (10): CD33, CD8A, CD6, TCOF1, CD4, RGN, PITX1, CD38, CD5, CD19
